Paper: PMC3428297
Gene lists read by software from the paper's tables and supplementary files (Rummagene). Names were converted to human gene symbols, whatever the organism studied; row order is not kept.

Column: pone.0043099.s001.docx-0-Gene
Caption: isolation in vitro. The PDLs of fibroblast lines in our collection varied from 2.89–7.7 (**Table S1**)  Population doubling levels for fibroblast lines in the NINDS repository. NINDS reference number, disease, mutation and population doubling level for each cell line currently available from the NINDS repository.(DOCX)  Click here for additional data file
Genes (11): LRRK2, GRN, SOD1, TARDBP, FUS, HTT, MAPT, PRKN, GBA1, PSEN1, SNCA
